Source: Rummagene, which extracts columns of genes from supplementary tables. Genes are given as human symbols even where the study used another organism, and not in the table's order.

Genes (44): ACAP2, ARHGAP15, BAIAP2, BCKDK, CBLL1, CCL17, CLEC3B, COL5A3, COMMD9, CYFIP1, HIPK1, MYOF, NCOA4, NSUN5, PIKFYVE, PPP1CA, PSMC4, RAG2, RBL1, RNGTT, RPL13, SERINC3, SERPINA4, SHISA6, SLAMF8, SLC38A7, SLC39A1, SMC6, SNUPN, SOCS3, SSNA1, SURF1, TBCC, TFEC, TGOLN2, TLR7, TMEM33, TMEM9B, TUFM, ZFYVE9, ZKSCAN3, ZMYM4, ZNF747, ZNF79
Column: KEPI_A_2318506_SM1164.xlsx-Table_S2-Unnamed_66

Genes (41): ABRAXAS2, ADAMDEC1, ANAPC5, ATXN7L1, BAG3, BCAP31, CCL18, CUL5, EXOC5, FCRL2, FERRY3, FKBP15, HSPB7, IFT27, MATN4, MPIG6B, PABPC4, PADI4, PLIN1, POGK, PRDX3, PRF1, PSMD13, RAPSN, RPA1, RPS3, SPG21, SPIN1, SYT5, TCOF1, TLR8, TPD52L2, TRAPPC9, TRMT2B, USP8, VPS53, WAS, WDR11, WDR46, ZC3HAV1, ZNF142
Column: KEPI_A_2318506_SM1164.xlsx-Table_S2-Unnamed_67

Genes (43): ADAMDEC1, ANKRD34C, APBA3, ARHGEF5, ATXN2L, CCDC88A, CCL19, COMMD9, DDX21, EBAG9, ERP29, HAMP, LILRB4, MS4A4A, MYOZ1, NAE1, NCAPH, NDST2, OSBPL9, P2RY13, PGLS, PIKFYVE, PNOC, PSMA3, PTPN4, RBP3, RPS6, RRM1, RTN4, SNX19, STAM2, STIP1, TBXT, TDRD7, THAP11, TRIM46, TRPM3, UBASH3A, UBE2D1, UBTF, ZAP70, ZNF264, ZNF701
Column: KEPI_A_2318506_SM1164.xlsx-Table_S2-Unnamed_68

Genes (40): ACOT9, CCL22, CTR9, FAM193B, FBXL5, FBXO11, FUBP3, GLRX2, GPR68, GUF1, HAMP, HAND2, IGSF6, IPPK, KHDRBS2, MOGAT2, MRPL12, MYOF, NDRG3, PIAS1, PLAA, PNLIPRP1, PSMB2, PTPN7, RNF113A, RNF7, RPS19, RRM2, SLAMF8, SLC25A24, TERT, TIPRL, TMEM115, TREM1, U2AF2, UBE2D4, UQCR11, USP4, UTP6, ZAP70
Column: KEPI_A_2318506_SM1164.xlsx-Table_S2-Unnamed_69

Genes (38): BEST1, BUB3, C5orf15, CARD14, CCL23, CD101, DEPDC5, DNASE2B, EMILIN1, HAMP, HSPB7, LEFTY2, LILRB5, LZTR1, MARCO, MS4A4A, NUP62, PIGG, POU4F2, PSMC4, PTPN18, PTPN9, RIN2, RRM2, SDS, SEC24C, SLAMF1, SLC4A5, SOS1, SPG21, TBX4, TRAF3IP3, TREM2, YIF1B, ZBTB1, ZMPSTE24, ZNF142, ZNF548
Column: KEPI_A_2318506_SM1164.xlsx-Table_S2-Unnamed_70

Genes (37): ABTB2, ADAMDEC1, ALG9, ARHGEF5, ATP6V1H, AURKA, CCL17, CCL24, CLINT1, COLQ, COQ2, DCLRE1C, DNAI2, DNASE2B, ELOVL1, FAM120A, KCTD5, LILRB4, LRIG2, MS4A4A, N4BP1, OLAH, PEX2, PRKCB, PSMD4, QKI, RHOT1, SDS, SEC62, SHISA6, SOD1, TMEM11, TMEM147, VSIG4, WAS, WDR46, ZNF611
Column: KEPI_A_2318506_SM1164.xlsx-Table_S2-Unnamed_71

Genes (37): ANKFY1, ANKRD55, ATG5, COMMD9, DHX16, DNAJC13, EFR3A, FBXL8, FCRL2, GLRX2, GPR65, GPR68, KNTC1, LILRB4, LST1, MAML1, MRM1, MTMR3, MYOZ1, OBSCN, OGFR, PSMD7, PTH1R, RBL1, SLAMF1, SLC30A5, SP3, TACR3, THRAP3, TMEM127, TMEM70, TMPO, TNNT3, TREM2, TRPC4AP, VTI1B, WTAP
Column: KEPI_A_2318506_SM1164.xlsx-Table_S2-Unnamed_72

Genes (36): ARL8B, BTAF1, BTBD1, DHX57, ELP1, ESYT1, EXOC1, FBXL4, FKBP15, GPR65, LMTK1, LZTR1, MAPKAP1, MTMR14, NDUFAF1, NFATC2IP, NUP214, PILRA, PRPH2, PSMD13, PSMF1, RANBP9, RIC3, RNF6, SLC1A2, SNUPN, SRP9, TCF3, TFEC, TGOLN2, TMEM70, TMEM9B, TP73, TRIM46, VSIG4, ZBTB16
Column: KEPI_A_2318506_SM1164.xlsx-Table_S2-Unnamed_73

Genes (37): ARHGEF12, BAG3, CDK10, CHMP7, CLEC4A, CLEC5A, COLQ, CYTH4, DMTF1, DOK2, FKBP15, HSP90B1, KDM3A, KLRG1, LONRF3, MKNK1, NCOA4, NOP10, OBSCN, PTPN4, RETN, RRM1, SELP, SLC25A46, SLC30A5, SLC35B1, SLC6A12, SMC6, SPG21, SPIN1, STAB1, STX18, SURF2, TESK1, TMEM33, TTLL4, ZNF174
Column: KEPI_A_2318506_SM1164.xlsx-Table_S2-Unnamed_74

Genes (37): ARHGAP15, ARID5B, ATXN10, B4GALT3, BAIAP2, BCAS2, BCL2L11, DNAJC13, FKBP15, GPR65, KCNK13, LILRB4, METTL9, MRM1, MS4A4A, MUL1, NDST2, NPTN, OSBPL11, PREB, PREPL, PSTPIP1, PTP4A2, PTPN7, RIN2, RPGRIP1, RRM2, SIGLEC1, SLC12A3, SLC25A12, SLC49A3, TGM3, THOP1, TMEM123, TOR1B, TSHR, WDR11
Column: KEPI_A_2318506_SM1164.xlsx-Table_S2-Unnamed_75

Genes (36): ATP2C1, ATP6V1D, CCDC85C, CEACAM21, DENND1A, DNAJC13, ELP1, EMILIN1, G6PC3, GPR68, HSPH1, MPHOSPH6, PCDHGA9, PIAS1, PTPN9, RIPK1, SF3A1, SKIC3, SLAMF8, SLC17A1, SLC35B1, SLC66A1, SNX11, SOS1, SPRING1, SRC, TDRD7, THPO, TLR7, TMEM126B, TPP2, TRMT61A, UPF2, VPREB1, ZFC3H1, ZMYM4
Column: KEPI_A_2318506_SM1164.xlsx-Table_S2-Unnamed_76

Genes (35): AKAP8, ATP6V1H, CD163, CDC14A, CEP57, CLEC5A, CLPP, DPEP2, GIMAP6, GPR132, HAMP, LONRF3, MARCO, MRPS31, PEX2, RGS9, SERINC3, SLAMF8, SLC9A6, SLN, SRF, STAP1, STAT2, STX12, TBC1D16, TLR8, TMEM70, TNNT2, TPT1, TRAPPC3, VSIG4, YLPM1, ZNF37A, ZNF688, ZXDB
Column: KEPI_A_2318506_SM1164.xlsx-Table_S2-Unnamed_77

Genes (34): ACSM5, AURKA, CCR2, CD101, CDC50B, CGRRF1, CNKSR1, DDX18, DNASE2B, EFR3A, ESS2, FERRY3, IFT27, IL17RA, IL18RAP, IL19, INPP5E, LILRB2, MATR3, MS4A4A, MS4A6A, RAD21, RIPK1, SIGLEC7, SIGLEC9, SLC49A3, SPIB, TCF21, TMEM11, TREM2, TSN, UCP3, ZNF133, ZZZ3
Column: KEPI_A_2318506_SM1164.xlsx-Table_S2-Unnamed_78

Genes (33): ABTB2, ADAMDEC1, AGGF1, APBB3, ARHGEF1, ATXN2L, CD209, DCTN6, DDX24, DYNLT1, EIPR1, FKBP15, HAMP, LDHAL6B, LY86, MTMR3, MYOZ1, OSBPL11, P2RY13, PSTPIP1, RANBP3, RB1, RGS9, SEMA6C, SIGLEC7, SLC66A1, SNX5, SYN2, THRAP3, TMPO, VPREB1, ZDHHC24, ZNF142
Column: KEPI_A_2318506_SM1164.xlsx-Table_S2-Unnamed_79

Genes (32): ARHGEF1, ARPC4, BTAF1, CHMP5, CIAO1, CLEC10A, CLEC5A, CNIH4, EIF4E2, FAM32A, GIPC1, GUF1, HAT1, IL18RAP, LILRA5, MANF, PRDX4, RBL1, SIGLEC8, SIGLEC9, SLC38A7, SLC49A3, SYPL1, TMEM70, TPI1, TREM1, TTK, U2AF2, UBE2D2, USP36, ZDHHC24, ZNF155
Column: KEPI_A_2318506_SM1164.xlsx-Table_S2-Unnamed_80

Genes (30): ADAMDEC1, ADO, AZIN1, BCAS2, CCR2, CORO7, CSRP3, DOK2, ELL, GNA13, GPR52, HPGDS, IBTK, LBX1, MACROH2A1, MS4A6A, PLEKHB2, PSTPIP1, RGS9, RHOT1, RRM1, SEC24C, SIGLEC7, SLC25A24, TRAF1, TSHB, UBE2D3, VPS53, ZBTB1, ZBTB16
Column: KEPI_A_2318506_SM1164.xlsx-Table_S2-Unnamed_81

Genes (30): ADCK2, ANKRD55, ARHGEF1, AVIL, BAHD1, BFSP2, CCL1, CCR9, DNAJA2, GLRX2, H2BC13, IL18RAP, MAP3K2, MRPL40, N4BP1, NOP10, NPTN, ODR4, ORMDL2, OTOF, PPM1F, PSTPIP1, REM1, RETN, SIGLEC9, TMEM33, TNFRSF4, UBE2N, WNT2, ZNF174
Column: KEPI_A_2318506_SM1164.xlsx-Table_S2-Unnamed_82

Genes (30): ADAMDEC1, ARL8B, ATP2C1, CD163, COMMD9, CPSF1, CROCC, DERA, GPR52, GRAP2, H2BC14, HMGN4, IARS2, JTB, LILRB1, PCTP, PPCS, PTP4A2, SEC24A, SHMT2, SLAMF8, SNX17, TBC1D16, TOP3B, TRIM32, TXN, UQCRC2, UTF1, WDR59, ZIC3
Column: KEPI_A_2318506_SM1164.xlsx-Table_S2-Unnamed_83

Genes (29): BET1L, CBLL1, CCDC88A, CD101, CD300C, CNBP, COPS6, CTR9, DPEP2, EIF3M, FAM120A, GIT2, GPR68, HAMP, HDHD5, ITGA8, MAML1, NDUFAF1, NPHS2, OTOF, PMFBP1, SIGLEC9, SLAMF1, SOX14, TAF1B, TMED10, UQCR10, VRK2, ZNF654
Column: KEPI_A_2318506_SM1164.xlsx-Table_S2-Unnamed_84

Genes (29): ADAMDEC1, ANP32B, B4GALT3, CLPP, CROCC, DAP3, DNAJC13, DNASE2B, EDF1, FGL2, GRAP2, MFN1, MS4A6A, NBAS, NUP85, PSTPIP1, QKI, SF3B2, SLC25A24, SOS1, SPG21, UNC5C, USP15, VPS35, WASHC5, XPNPEP1, YIF1B, ZDHHC3, ZPBP
Column: KEPI_A_2318506_SM1164.xlsx-Table_S2-Unnamed_85

Genes (29): ADAM20, ADAM21, ADCK2, ATG3, AURKA, CALCOCO2, CD101, CDC37, CNIH4, ESS2, ESYT1, FARS2, FXR1, LAX1, LILRA1, LY86, MS4A4A, MYH13, MYOZ1, NCR1, NECAP2, NRBP1, SART3, SEC16A, TMEM184C, TNFRSF12A, TRAF3IP3, WDR45, ZBTB17
Column: KEPI_A_2318506_SM1164.xlsx-Table_S2-Unnamed_86

Genes (26): AHNAK, ARHGEF12, BTBD7, CHFR, CTR9, CUL1, EIF4E2, EXOC1, GLRX2, GRAP2, KCNQ4, LONRF3, MORC2, MS4A4A, OGFR, PABPC4, PREB, PROZ, RANBP3, RGS19, TMPO, TREH, UBE2D4, USP34, USP39, UXT
Column: KEPI_A_2318506_SM1164.xlsx-Table_S2-Unnamed_87

Genes (28): AKAP13, ATG5, ATP6V1D, ATXN10, BAIAP3, C5orf15, CAMSAP1, CLPB, CPAP, CROCC, DERA, FBP2, FNDC3A, KLRG1, LILRB2, MACROH2A1, OTOF, PKP4, PTGES3, RGS9, RRP1, SLAMF8, TCF25, TRAPPC2L, TREM2, TSEN34, URB2, USP1
Column: KEPI_A_2318506_SM1164.xlsx-Table_S2-Unnamed_88

Genes (27): API5, ATF6, ATP6V1H, CAMK1G, CARS2, CDC123, CNOT1, CTDSP1, DLGAP5, KALRN, KIF23, NDUFAF1, OTUD4, PAPOLA, PPM1F, RTN3, SCARF1, SLC13A2, SLC35B1, SLC49A3, TREM2, TREX1, UPF2, URB2, VPS35L, ZBTB16, ZBTB39
Column: KEPI_A_2318506_SM1164.xlsx-Table_S2-Unnamed_89

Genes (27): ADCK2, ALDH1A2, BTBD1, CD93, CLEC10A, CNKSR1, DENND1A, DLEC1, HRH4, HSD17B12, KCNQ4, KCTD5, KIF14, KRT75, MAST1, MYO16, POGK, PRPF18, SF3A1, SLC66A1, SNX17, SPAG8, SUB1, TOP3B, UBXN2B, ZBTB39, ZNF174
Column: KEPI_A_2318506_SM1164.xlsx-Table_S2-Unnamed_90

Genes (26): ACBD3, ACTR1B, ARPC2, C11orf58, CAMKK2, CER1, DENR, GIT2, GNLY, GPR107, GPR37L1, HAMP, HAUS2, IQSEC2, LILRA5, MAPK8IP3, MCF2L2, NMUR1, NUDT9, PTP4A2, SGSM2, SLC66A1, STAP1, TAF1B, TAX1BP1, ZDHHC3
Column: KEPI_A_2318506_SM1164.xlsx-Table_S2-Unnamed_91

Genes (26): ARFRP1, ARL8B, CCR2, COMMD8, CXCR6, DCLRE1B, DLEC1, DNASE2B, GPR68, HIBCH, HNRNPA0, JMJD6, LILRB1, MIIP, PICK1, PLK4, PSTPIP1, RAD50, SOCS3, STAB1, STK16, TMEM33, TMPRSS11D, TNFRSF12A, UBXN4, USP15
Column: KEPI_A_2318506_SM1164.xlsx-Table_S2-Unnamed_92

Genes (24): ACTR1B, ARPP21, CBX3, CD300C, CERT1, CIAO1, CLPP, JMJD6, KLRG1, LY86, MBOAT7, MS4A4A, MTMR14, NECAP2, NSUN3, RRS1, RUVBL1, SCFD1, SF3B2, SIGLEC7, SPAG9, TMEM127, TMEM59, TMEM70
Column: KEPI_A_2318506_SM1164.xlsx-Table_S2-Unnamed_93

Genes (23): ACTR10, ARFRP1, ARL8B, ATP6V1D, CALCOCO2, CBX6, CD101, CD96, CHD9, CUL7, CUX2, ESS2, ESYT1, FRS3, GORASP1, LILRA1, RBM34, SNX5, SSNA1, TMSB10, UBE2Z, WDR11, WWP2
Column: KEPI_A_2318506_SM1164.xlsx-Table_S2-Unnamed_94

Genes (24): AIPL1, AP1M2, ARMH3, ATP6V1H, BTN2A1, CLEC5A, COLQ, ECPAS, GRAP2, KCMF1, KLRG1, LILRB1, LILRB3, MAP3K13, PABPC4, RGS19, RRP1B, SF3B4, SIGLEC8, SLC38A7, STUB1, TNIP2, ZC3H15, ZKSCAN3
Column: KEPI_A_2318506_SM1164.xlsx-Table_S2-Unnamed_95

Genes (25): ATG5, CABIN1, CCDC47, CD160, CD96, GORASP2, HMGN4, HPGDS, LILRA2, LILRB2, LONRF3, MPIG6B, NMUR1, NOP10, PGLS, PREB, RANBP3, SLCO5A1, SMC5, SSX3, STIP1, SUCLG1, TMBIM4, TRIP4, TULP4
Column: KEPI_A_2318506_SM1164.xlsx-Table_S2-Unnamed_96

Genes (25): ADPGK, COG4, FERRY3, GALR2, GGA1, GLYAT, GNLY, H6PD, HMGN4, LILRB4, METAP1, OGFR, PDIA6, PUF60, REM1, RGS9, RTN3, STUB1, STX8, STYXL1, TBL2, UBXN6, USP48, UTP3, WDR11
Column: KEPI_A_2318506_SM1164.xlsx-Table_S2-Unnamed_97

Genes (23): AHCTF1, BTBD1, CDC123, CEPT1, CXCR6, DKKL1, DLGAP5, DOT1L, DPM1, FBXL5, HMGXB3, KERA, MRPS28, MRS2, NMUR1, OSBPL9, RPL13A, RTN4, SLC35B1, SMC2, TMEM126B, WTAP, WWP2
Column: KEPI_A_2318506_SM1164.xlsx-Table_S2-Unnamed_98

Genes (24): ADAMTS8, AKAP13, ARHGEF11, ARPC2, CD2AP, CLEC10A, CLEC4E, COLEC10, CPSF1, CXCR6, HAMP, HMGN4, IBTK, LILRA5, MRTFB, NAE1, NDOR1, NUDT9, SNRNP200, SRCAP, TIMM17B, TMEM9B, TOP3B, ZNF549
Column: KEPI_A_2318506_SM1164.xlsx-Table_S2-Unnamed_99

Genes (22): BET1L, CAMKK2, CD160, CLCA4, CNKSR1, EID1, EIF2B5, GMEB1, GORASP2, HAMP, JMJD6, MRPL40, PSMD14, RRH, SERP1, SLAMF8, STK25, TAF1B, TIPRL, TMCC2, TMEM33, TREX1
Column: KEPI_A_2318506_SM1164.xlsx-Table_S2-Unnamed_100

Genes (22): ARHGEF16, CAPN10, CCR9, CNPY2, DNASE2B, FERRY3, FSTL4, FUBP3, GABARAP, GIT1, GNLY, GNMT, HS3ST3B1, KLRG1, LILRB1, NOP10, PLK4, PSTPIP1, RPL36, TMEM184B, VPS33A, ZBTB7A
Column: KEPI_A_2318506_SM1164.xlsx-Table_S2-Unnamed_101

Genes (22): ABI1, BUB3, C19orf53, CD300C, CD96, CEP250, CIAO1, CORO7, CXCR6, GPR162, MCTS1, MRS2, NBAS, NSUN3, PMPCA, POLR1G, POP4, RNF167, RPH3A, TM9SF1, TMEM127, ZZZ3
Column: KEPI_A_2318506_SM1164.xlsx-Table_S2-Unnamed_102

Genes (22): ACTR10, ADAM30, ALG5, ATP1B4, BCL2L11, CD101, CD93, DBF4, DCAF7, DIDO1, ELOVL1, ERAL1, HAMP, ICOS, IKZF3, LAX1, LILRA1, LIMD2, PRDX4, TINF2, VENTX, WDR46
Column: KEPI_A_2318506_SM1164.xlsx-Table_S2-Unnamed_103

Genes (22): AAK1, ARPC4, ATG5, CD160, CLDN14, CYTH4, DNAJC28, DNASE2B, GMPPA, GRAP2, KCMF1, LBX1, LILRB3, RABGEF1, SERP1, SF3B4, SLC30A5, SP140, SPEN, STIP1, TMX1, UBIAD1
Column: KEPI_A_2318506_SM1164.xlsx-Table_S2-Unnamed_104

Genes (22): AGGF1, ARFRP1, ATG5, C7orf25, CAPN10, COL5A3, DOT1L, GGA2, GNLY, GUF1, KDM6B, KIF2C, LILRA2, MRPL22, PADI4, PRPF19, PSMF1, SEC24A, SHANK1, TBK1, TULP4, ZBTB1
Column: KEPI_A_2318506_SM1164.xlsx-Table_S2-Unnamed_105

Genes (22): ABT1, ADO, BAG3, BTBD7, CELA2B, CEP250, FERRY3, FTCD, HECW1, HNRNPUL1, ICOS, MAPKAP1, MS4A6A, OGFR, RAMP3, SCAP, SMC2, STAB1, STRN4, STX8, TRAT1, TSSK2
Column: KEPI_A_2318506_SM1164.xlsx-Table_S2-Unnamed_106

Genes (22): ADCK2, CA14, CLEC4A, CRB1, CXCR6, DLGAP5, GLMN, GOLGA7, IKZF3, KLHL18, LILRB2, MDN1, MRPL40, PANK3, PREPL, RTN4, SEC61B, TRA2A, TTC17, UBN1, WWP2, YIPF1
Column: KEPI_A_2318506_SM1164.xlsx-Table_S2-Unnamed_107

Genes (21): AAK1, ADIPOR1, AKAP13, ANKS1A, BCKDK, CD300A, CPAP, CSTF2T, FBXO24, GMEB1, GPR171, LAX1, LMAN2, LONRF3, MELK, MRTFB, PPCS, RWDD1, SKIC3, TNFRSF13B, UBIAD1
Column: KEPI_A_2318506_SM1164.xlsx-Table_S2-Unnamed_108

Genes (21): ADAT1, CCDC40, CHST5, CXCL13, G3BP2, GPR132, HAMP, METTL9, PLK4, PMFBP1, RALY, SACM1L, SAFB2, SIN3B, SLC13A4, TIMM22, TM2D1, TMED10, TRAPPC4, TREX1, ZNF471
Column: KEPI_A_2318506_SM1164.xlsx-Table_S2-Unnamed_109

Genes (21): AIPL1, CEP57, CTDSP1, DNAJC13, DNASE2B, EXOC5, GABARAP, KDELR2, KIF14, MDN1, MTO1, NRBP1, OR7A5, POP4, RLIM, SLC49A3, TMEM39A, TPX2, UBQLN2, VPS54, YIF1B
Column: KEPI_A_2318506_SM1164.xlsx-Table_S2-Unnamed_110

Genes (21): ADCK2, AKAP8L, ARPP19, COL5A3, CSTF2T, DCLRE1A, DCTN4, FBXO3, GLOD4, HRH4, KLHL12, MATR3, MTHFD2, NCDN, RPH3A, SETD3, SLC24A2, SRRT, UFSP2, WASHC4, WDR45
Column: KEPI_A_2318506_SM1164.xlsx-Table_S2-Unnamed_111

Genes (21): ACBD3, ADAT1, CCDC88A, CD93, CLEC1A, DBF4, DKKL1, FAM120A, FCF1, G6PC3, HIGD2A, NSUN3, RANBP9, RWDD1, SCAMP2, SEC24A, SEC63, STAP1, SUN1, TRAPPC2L, TRMT2A
Column: KEPI_A_2318506_SM1164.xlsx-Table_S2-Unnamed_112

Genes (20): AHDC1, ARPC2, ARPC4, CLDN17, DCLRE1B, DDX56, ELOVL1, FNDC3A, LTB4R2, NCAPD3, NEU3, RPUSD2, RSL24D1, SIK3, SPEN, STIP1, TBC1D16, TRAPPC4, TRMT2A, ZBTB7A
Column: KEPI_A_2318506_SM1164.xlsx-Table_S2-Unnamed_113

Genes (18): BCAS2, BMP10, CDC40, KIF2C, LILRB1, PRX, RAD50, RALY, RNF167, RPUSD2, SEC11A, SETX, SLC30A5, SRRT, STX17, TSPAN13, VPS4A, ZNF426
Column: KEPI_A_2318506_SM1164.xlsx-Table_S2-Unnamed_114

Genes (19): ACAP2, AZIN1, CD300C, DNAJA2, EIF3L, FAF1, FBXL8, GPKOW, KDM6B, MAPKAP1, MAST1, MBOAT7, PSMD14, SRPRB, STX18, TOR1AIP1, VPREB3, VPS4A, ZDHHC24
Column: KEPI_A_2318506_SM1164.xlsx-Table_S2-Unnamed_115

Genes (18): ANAPC2, FSCN3, GLMN, KLRG1, LILRB5, LONRF3, MAEA, P2RY13, PADI4, PRDM14, RWDD1, SIPA1L3, SIT1, STAB1, THUMPD1, TINF2, TRNAU1AP, ZMYM1
Column: KEPI_A_2318506_SM1164.xlsx-Table_S2-Unnamed_116

Genes (18): ASTE1, CD96, DDN, FBXO11, IMP3, KLHL18, MAGEF1, NECAP2, PPIH, PUF60, RAB35, STX12, TAS2R14, TCEAL4, TREM1, TRMT112, VSX1, ZBTB32
Column: KEPI_A_2318506_SM1164.xlsx-Table_S2-Unnamed_117

Genes (17): ABCB9, ABCF3, ANAPC2, ANKS1A, ARHGAP15, CALY, CHD9, CHST8, CMPK1, GPKOW, MIOS, OGFR, PFDN6, PGLS, SF3B4, TPX2, WNT16
Column: KEPI_A_2318506_SM1164.xlsx-Table_S2-Unnamed_118

Genes (18): CHMP4A, CHST12, ETAA1, FAM32A, GPR171, HMGN4, HP1BP3, HPS5, ISCU, NCDN, PDIA2, SLC38A12, SLCO1C1, TACC3, TM2D1, UBR2, ZC3HAV1, ZKSCAN3
Column: KEPI_A_2318506_SM1164.xlsx-Table_S2-Unnamed_119

Genes (17): DDX4, EIF3M, FAM120A, FBXL5, GATAD2A, GNLY, MPIG6B, PDE11A, PNMA3, RACGAP1, RNPEPL1, SEC61G, SIN3B, SLC49A3, SPATS2, TREX1, UBE2Q1
Column: KEPI_A_2318506_SM1164.xlsx-Table_S2-Unnamed_120

Genes (18): AMBRA1, ANP32B, CLEC1A, DNAJC13, FBXO38, G6PC3, MIS12, PTPN18, RNF167, SAC3D1, SAR1A, SLC25A38, SMC2, TBX21, TFEC, TNFRSF13B, ULK4, USP36
Column: KEPI_A_2318506_SM1164.xlsx-Table_S2-Unnamed_121

Genes (18): CCDC121, COL5A3, CXCR6, CYSLTR2, ELAC2, GMIP, GPR171, IMP3, MAGT1, MAP7D1, QRSL1, RAB21, SIGLEC9, TBC1D16, TBL3, TOR1AIP1, TSSK2, WASHC4
Column: KEPI_A_2318506_SM1164.xlsx-Table_S2-Unnamed_122

Genes (17): CDV3, COQ2, DENND1A, EXOC2, GMEB1, GPRC5D, KDM6B, PPIL2, RIC8A, SUN1, TBX21, TNFRSF12A, UBA5, USP39, USP48, ZBTB32, ZNF639
Column: KEPI_A_2318506_SM1164.xlsx-Table_S2-Unnamed_123

Genes (19): ABRAXAS2, ADM2, CDKN2AIP, GORASP2, GPKOW, KLHDC4, LIPT1, NUSAP1, OSBPL9, PLK4, PTGES3, SAMSN1, SIK3, SLC30A10, SMAP1, SPTBN5, VENTX, WSB2, ZDHHC24
Column: KEPI_A_2318506_SM1164.xlsx-Table_S2-Unnamed_124

Genes (18): AMBRA1, BIN3, CCNP, CLPX, GPSM3, HDHD5, HEYL, MED13L, MGRN1, MS4A6A, POP4, PRMT7, SLC17A7, TTC22, UCHL5, ZCCHC4, ZMYND10, ZNF549
Column: KEPI_A_2318506_SM1164.xlsx-Table_S2-Unnamed_125

Genes (18): ARPP19, CCDC33, CHMP4A, CIAO2B, CRTAM, EXOC2, KLHDC4, KLHL11, LARP7, MTMR14, NKIRAS2, PAPOLA, PGLYRP4, SAMSN1, SEC11A, TBL2, TDRD7, TIPRL
Column: KEPI_A_2318506_SM1164.xlsx-Table_S2-Unnamed_126

Genes (17): ABCA6, ACAP2, ALKBH4, COMMD9, COQ3, DBF4, GPR171, IFT25, MRPS22, NDOR1, NSD1, PANK4, PCID2, SUB1, TRABD, VN1R1, ZNF668
Column: KEPI_A_2318506_SM1164.xlsx-Table_S2-Unnamed_127

Genes (17): CNGB3, CNNM2, DBF4, DNPEP, GIMAP4, GRPEL1, HRH4, NOL6, PADI4, RIC8A, SERP1, STIP1, STRN4, TBX21, UNC45A, WBP11, ZBP1
Column: KEPI_A_2318506_SM1164.xlsx-Table_S2-Unnamed_128

Genes (17): ACOT9, ARHGEF16, ASCC1, C11orf58, CD244, CDKN2AIP, DPP8, KIF2C, NKRF, NOL6, PILRA, PVRIG, REEP4, SLC5A7, STMN4, STX12, ZNF407
Column: KEPI_A_2318506_SM1164.xlsx-Table_S2-Unnamed_129

Genes (17): AHNAK, ARMC1, C2orf42, CHP2, CLEC4A, DBR1, GLMN, HNRNPA0, IL17RA, IQCC, NUP62, PCNP, RNF126, SLCO5A1, SPCS1, TNIP2, ZNF787
Column: KEPI_A_2318506_SM1164.xlsx-Table_S2-Unnamed_130

Genes (17): BCL2L13, BTBD7, CD300A, CEP55, COPS5, GMIP, GRWD1, HAUS3, METTL9, MS4A5, PGLS, PVRIG, SAP30BP, THAP11, TRMU, USP47, ZFC3H1
Column: KEPI_A_2318506_SM1164.xlsx-Table_S2-Unnamed_131

Genes (17): ASXL2, CPSF6, ELP3, EXOC2, FAM32A, FBXL4, FYCO1, SPATA7, TLR7, TNIP2, TPX2, UCHL5, USP48, VPREB3, YTHDF3, ZDHHC6, ZNF747
Column: KEPI_A_2318506_SM1164.xlsx-Table_S2-Unnamed_132

Genes (17): ALG5, CDC73, FBXL5, FCRL2, HAUS3, KLHL11, LILRA5, LTB4R2, MRPL11, MTDH, NUP42, NXF3, PIAS4, SIGLEC7, TAB2, TLR8, UEVLD
Column: KEPI_A_2318506_SM1164.xlsx-Table_S2-Unnamed_133

Genes (17): CIAO2B, CLEC4E, CYTH4, FBXO31, FYCO1, GMPPA, HJURP, IMP3, IMP4, MRPS34, NCDN, OTUD7B, P2RY13, PAPOLB, PDCD10, RIC3, ZNF710
Column: KEPI_A_2318506_SM1164.xlsx-Table_S2-Unnamed_134

Genes (17): CBX3, CHST12, DDX50, FAM120A, GIMAP4, IFT25, MUS81, PRDM8, PTPN18, RIOX1, RPGRIP1, SEC61A1, SIGLEC9, SIX5, STIMATE, TCTN2, TREM1
Column: KEPI_A_2318506_SM1164.xlsx-Table_S2-Unnamed_135

Genes (15): CBLL1, CDKN2AIP, IL26, RAX, RIN2, RNF167, SIGLEC9, SLURP1, TOR1B, TRPM3, TULP4, U2AF2, WBP11, ZMYM1, ZNF394
Column: KEPI_A_2318506_SM1164.xlsx-Table_S2-Unnamed_136

Genes (15): COQ2, CPAP, GPR132, MOGAT2, MUS81, PLXDC1, RBM41, RPF1, RRP1B, SASH3, SPC25, SPSB3, TOR1AIP1, URGCP, VSX1
Column: KEPI_A_2318506_SM1164.xlsx-Table_S2-Unnamed_137

Genes (15): ADAMTS12, CENPN, COMMD8, CREBZF, DEFB126, HAMP, IL19, LTB4R2, MRPS27, RHOT1, SLC35H1, SLC38A10, THOC7, VENTX, ZBTB32
Column: KEPI_A_2318506_SM1164.xlsx-Table_S2-Unnamed_138

Genes (15): ARMC1, ARPC5L, ASB6, CD209, GPKOW, HDHD5, HIVEP3, INPP5E, ISCA1, MYL7, NPLOC4, OBSCN, SMC5, THAP4, ZMAT5
Column: KEPI_A_2318506_SM1164.xlsx-Table_S2-Unnamed_139

Genes (14): ANKFY1, CEP55, IFT52, KLHL12, KLHL7, METAP1, MYOZ3, NKIRAS2, PRDM8, RLIG1, WDR11, ZCCHC4, ZNF335, ZNF394
Column: KEPI_A_2318506_SM1164.xlsx-Table_S2-Unnamed_140

Genes (13): ASXL2, AZIN1, CHMP4A, COMMD9, ERGIC3, FBRS, KRI1, NSFL1C, RHOT2, RPL13A, SPC25, TULP4, ZNF548
Column: KEPI_A_2318506_SM1164.xlsx-Table_S2-Unnamed_141

Genes (13): CD2AP, GPR171, IKZF4, KHDRBS2, PLXDC1, PVRIG, RETN, RIN2, RNF25, SPSB3, STRN4, UEVLD, YIPF1
Column: KEPI_A_2318506_SM1164.xlsx-Table_S2-Unnamed_142

Genes (13): CHD8, DENND1A, EID1, FYCO1, HJURP, MMP25, PILRA, PYHIN1, SHISA6, TBC1D13, TBX21, TMED9, TUT1
Column: KEPI_A_2318506_SM1164.xlsx-Table_S2-Unnamed_143

Genes (12): ACD, ASCC1, ATXN10, CLEC4A, CREBZF, DEF8, GCC1, GPN2, MRPS15, NCR3, PCTP, TDP1
Column: KEPI_A_2318506_SM1164.xlsx-Table_S2-Unnamed_144

Genes (13): ANKRD34C, CCDC85C, CORO7, DBR1, DPEP2, IL26, KRI1, METTL9, ODR4, PVRIG, RASIP1, RPL36, ZNF335
Column: KEPI_A_2318506_SM1164.xlsx-Table_S2-Unnamed_145

Genes (11): AHCTF1, ARL8B, CENPN, FBXO31, GMIP, MS4A6A, NOL12, RNF25, TLR7, ZDHHC4, ZNF668
Column: KEPI_A_2318506_SM1164.xlsx-Table_S2-Unnamed_146

Genes (11): AMZ2, ATP8B4, C19orf73, DIPK2B, GSDMD, KLHL7, MTMR14, PAPOLG, ZDHHC3, ZNF654, ZZZ3
Column: KEPI_A_2318506_SM1164.xlsx-Table_S2-Unnamed_147

Genes (11): ATG3, FZR1, KRI1, KRTAP1-3, PPA2, SPC25, TBC1D22B, TLR8, UFSP2, VANGL1, ZNF696
Column: KEPI_A_2318506_SM1164.xlsx-Table_S2-Unnamed_148

Genes (10): AHNAK, ARPC5L, GPRC5D, IKZF4, MFN1, MUS81, PCDH11Y, SERP1, TMBIM4, UCHL5
Column: KEPI_A_2318506_SM1164.xlsx-Table_S2-Unnamed_149

Genes (11): CIAO2B, IMP4, INTS15, MMADHC, MMP25, MTDH, NGLY1, P2RY13, SCYL2, TSEN34, WDR82
Column: KEPI_A_2318506_SM1164.xlsx-Table_S2-Unnamed_150

Genes (11): ACTR8, CHFR, GLT8D1, HSPB6, IFT25, MBOAT7, MRPS15, PRPF19, PVRIG, TRAF3IP3, TREM1
Column: KEPI_A_2318506_SM1164.xlsx-Table_S2-Unnamed_151

Genes (11): ACD, C1orf35, CARS2, KCNK13, MRPS18B, PCDHA5, PPP4R2, RIN2, SFXN1, SLC38A1, WBP11
Column: KEPI_A_2318506_SM1164.xlsx-Table_S2-Unnamed_152

Genes (11): BLTP1, C5orf15, CD244, DOK3, FYCO1, IRGC, KCNV2, METTL5, NCR3, PVRIG, RBM41
Column: KEPI_A_2318506_SM1164.xlsx-Table_S2-Unnamed_153

Genes (11): CCR2, CSNK1G1, GCC1, ICOS, LTB4R2, PANK2, PSORS1C2, RHOT1, RHOT2, RPGRIP1, ZNF668
Column: KEPI_A_2318506_SM1164.xlsx-Table_S2-Unnamed_154

Genes (10): ANGEL2, ATP8B4, CAMK1G, CORO7, FBXO11, NPLOC4, R3HCC1, SASH3, TRA2A, UGGT1
Column: KEPI_A_2318506_SM1164.xlsx-Table_S2-Unnamed_155

Genes (10): ASPM, DENND1A, GSDMD, RC3H2, SLC25A32, SPG11, SPSB3, SRPRB, UBIAD1, WDR11
Column: KEPI_A_2318506_SM1164.xlsx-Table_S2-Unnamed_156

Genes (10): COMMD8, GPR107, GPR132, MUS81, MYL7, NACA2, NSFL1C, USP48, VANGL1, ZNF276
Column: KEPI_A_2318506_SM1164.xlsx-Table_S2-Unnamed_157

Genes (9): AGGF1, ARPC5L, DHX57, HAMP, MAGEF1, OSBPL7, RETN, UBQLN2, WDR82
Column: KEPI_A_2318506_SM1164.xlsx-Table_S2-Unnamed_158

Genes (9): ACBD3, CEP55, DENND1A, GLOD4, MIIP, MRFAP1L1, MTDH, SLC38A1, SLC38A10
Column: KEPI_A_2318506_SM1164.xlsx-Table_S2-Unnamed_159

Genes (9): ACTR8, ASXL2, DNAJC24, FCF1, KLC2, NSUN3, PCTP, PIKFYVE, SPSB3
Column: KEPI_A_2318506_SM1164.xlsx-Table_S2-Unnamed_160

Genes (9): COPS4, DPEP2, HIPK1, MMP25, SFXN1, SPATS2, UEVLD, ZNF276, ZNF428
Column: KEPI_A_2318506_SM1164.xlsx-Table_S2-Unnamed_161

Genes (9): HJURP, JMJD1C, MS4A6A, NCR3, PWWP2A, PYHIN1, RSL24D1, UBE2Z, YIPF2
Column: KEPI_A_2318506_SM1164.xlsx-Table_S2-Unnamed_162

Genes (9): CDC40, FCRL2, IL26, LILRA5, MTMR14, NCR3, OSBPL7, TIPRL, TNIP2
Column: KEPI_A_2318506_SM1164.xlsx-Table_S2-Unnamed_163

Genes (8): ATG3, CCR2, CENPN, EIF3L, MRFAP1L1, OGFOD2, OPA3, STIMATE
Column: KEPI_A_2318506_SM1164.xlsx-Table_S2-Unnamed_164

Genes (7): AHNAK, CCR2, DNAJC24, LMAN1L, PBK, RWDD1, TMX1
Column: KEPI_A_2318506_SM1164.xlsx-Table_S2-Unnamed_165

Genes (6): ALG9, KLHL7, SLCO5A1, TRMT112, TSEN34, ZNF428
Column: KEPI_A_2318506_SM1164.xlsx-Table_S2-Unnamed_166

Genes (6): CMPK1, CSPP1, MBOAT7, NETO2, PYHIN1, SPC25
Column: KEPI_A_2318506_SM1164.xlsx-Table_S2-Unnamed_167

Genes (6): CARS2, ETAA1, HIVEP3, MED25, UBA5, ZNF549
Column: KEPI_A_2318506_SM1164.xlsx-Table_S2-Unnamed_168

Genes (5): DOK3, GATAD2A, GIMAP6, IKZF4, SLC25A28
Column: KEPI_A_2318506_SM1164.xlsx-Table_S2-Unnamed_169

Genes (5): ADPGK, CCNP, MMP25, MRPL20, PANK2
Column: KEPI_A_2318506_SM1164.xlsx-Table_S2-Unnamed_170

Genes (5): ACD, FBXO11, MAGT1, MPIG6B, SMU1
Column: KEPI_A_2318506_SM1164.xlsx-Table_S2-Unnamed_171

Genes (5): CEACAM21, DOT1L, IMP3, PVRIG, SPG11
Column: KEPI_A_2318506_SM1164.xlsx-Table_S2-Unnamed_172

Genes (5): LILRA5, LIN7C, MTDH, TASL, ZNF668
Column: KEPI_A_2318506_SM1164.xlsx-Table_S2-Unnamed_173

Genes (5): ATP8B4, CDV3, DHX57, SLC38A10, TMEM41B
Column: KEPI_A_2318506_SM1164.xlsx-Table_S2-Unnamed_174

Genes (25): B2M, CD2, CD247, CD3D, CD3E, CD3G, CD8A, CXCL10, CXCL11, CXCL9, CXCR3, EOMES, FAS, GZMA, GZMH, HLA-A, HLA-DRA, HLA-DRB1, HLA-DRB5, ITGAL, NKG7, PDPN, PLP2, PRF1, RNF19B
Column: KEPI_A_2318506_SM1164.xlsx-Table_S10-Table_S10_Featured_genes_related_to_T-lymphocyte_infiltration_and_the_survival_of_glioma_patients

Paper: PMC10936651 (part 3 of 3)
